Source: Rummagene, which extracts columns of genes from supplementary tables. Genes are given as human symbols even where the study used another organism, and not in the table's order.

Genes (5): CCL2 CHIT1 IL6 MLKL RIPK3
Column: YRER_27_2031516.nxml--Unnamed_0
Caption: Effect of irisin on necroptotic signaling biochemical pathway RIPK3 and MLKL (Tables 1 and **2**)  Shows Pearson’s Correlations (r) between the studied parameters in the arthritic group (group III) and the irisin-treated arthritic group (group IV)A.IRIPK3MLKLHMGB-1MCP-1IL-6CHIT1MDAPN

Paper: PMC8803109
